Paper: PMC13740333
Gene lists read by software from the paper's tables and supplementary files (Rummagene). Names were converted to human gene symbols, whatever the organism studied; row order is not kept.

Column: v1.xml-TABLE_1-SNAREs
Genes (5): STX4 STXBP6 GOSR1 STX17 STX6
